Source: Rummagene, which extracts columns of genes from supplementary tables. Genes are given as human symbols even where the study used another organism, and not in the table's order.

Genes (690): RBM15, CREB3L2, SKI, NKX2-1, RNF2, CDK6, NOTCH2, BARD1, CASP8, USP8, TAL1, SI, PAX5, ZBTB16, TAF1, IKZF1, EWSR1, BCL3, IKBKB, DDX6, SIRPA, PALB2, SS18, BUB1B, VAV1, FAT3, LRP1, EGF, CCR7, CCND2, DCTN1, BCORL1, AMT, PER1, JAK2, CD274, RCE1, BMPR1A, FOXO4, FBXO11, MGA, NACA, CBFA2T3, NFIB, PTPRT, PDE4DIP, PDCD1, PF4, CA4, MLLT3, AFF1, NSD1, ARID1B, NUTM1, DDX1, MTCP1, FANCG, RMI2, CD7, GLI1, BUB1, ERBB2, H4C9, SH2B3, HOOK3, MDM4, NUTM2B, DCT, CER1, TCF12, FOXL2, ZBTB1, TNK1, KEAP1, MDM2, CREB3, NF1, PC, FOXA1, PAX8, F12, TET1, UBR5, MTA1, LZTR1, APOBEC3B, TCEA1, TG, PMS1, ABL2, HOXA13, GNA11, RNF43, IL21R, CREB1, SDHA, PRRX1, GOLGA5, MET, SGK1, ATP2B3, TNFAIP3, PLAG1, FNBP1, JUN, CHST11, ID1, RPN1, CDC6, PTEN, FLT3, FST, PREX2, ARID2, CRLF2, ASXL1, ACVR1, TBP, PTPN11, CTNNB1, MITF, MN1, CR1, KMT2A, ASPSCR1, PRDM16, EIF3E, EP300, PRDM2, DNAJB1, CD209, SDC4, DDX5, SND1, MED12, MAP3K1, CCNB1IP1, JAK1, HR, ZNF479, BCR, SEPTIN9, DDIT3, TFE3, HRAS, SETD2, EZR, AXIN1, KAT7, POLD1, ATRX, TCF3, NTRK1, SPOP, RET, WRN, MLH1, CSF1R, EPS15, WWTR1, ZEB1, SMAD2, STAG2, FUS, SHTN1, ASXL2, NBEA, TLX3, TET2, APC, JAK3, SLC45A3, CIITA, CDKN2C, EN1, KL, CSF1, GAS7, HIP1, ITGAV, COX6C, DCC, PTPN13, TH, TMPRSS2, COL1A1, BRCA1, CSF3R, CBLC, GNAS, CD2, PWWP2A, SRGAP3, EML4, POLQ, CLTC, ATP1A1, STAT3, MAP3K13, CRTC3, HNRNPA2B1, TFRC, LRIG3, MTOR, POU5F1, KTN1, RBM10, RAC1, CCDC6, FAT4, TBX3, DCAF12L2, P2RY8, TRAF7, RNF213, F7, HLA-A, LPP, FGFR3, MYB, ACKR3, KLF4, RLF, SF1, PDGFRB, MUTYH, CP, RECQL, SFRP4, FANCA, RUNX1T1, ALK, HOXA11, TFEB, RECQL4, EPAS1, MYCL, SMARCE1, XPO1, CUX1, TERT, DROSHA, SUZ12, C6, ETV6, FGFR2, BCL7A, PTPRB, HIC2, BMP5, MAML2, CYP2C8, MLLT10, FUBP1, GPHN, FKBP9, REL, FAM135B, STAT6, ERCC5, ZNF331, NFATC2, ZRSR2, PCBP1, NTRK3, SEPTIN5, CLIP1, PLCG1, TGFBR2, BCLAF1, NIN, CDKN2A, BRD4, RD3, ELF4, PRPF40B, AKT2, PBX1, CTCF, FIP1L1, RNF4, BCL9L, XPC, SEPTIN6, AK2, ROBO2, PICALM, MEN1, EPHA7, TAF15, SS18L1, RSF1, WAS, PIK3CA, ANK1, NCOR1, KDM5C, TRIP11, AMER1, ABL1, RABEP1, PDGFRA, CXCR4, ZNF3, MSN, KDR, EPHA3, TF, PABPC1, FOXO3, FAH, TRIM24, OMD, SMARCD1, PBRM1, NOTCH1, KNL1, BLM, RGS7, KAT6A, BCL6, MPL, RAP1GDS1, ZNRF3, MYO5A, RHO, TBXT, CD74, FGFR4, TNC, EED, CHST1, LCP1, IRS4, KIF5B, BRD3, IK, AFF4, IL6ST, CHD4, TP63, LCK, CRNKL1, PAX3, PPP2R1A, USP6, OLIG2, ZFHX3, PPARG, AFF3, FANCD2, MSH2, LHFPL6, CNBD1, PPM1D, RAD51, KAT6B, BRCA2, CDC73, F5, DNM2, SDHB, HOXC11, MYOD1, BCL2L12, DDB2, CBFB, ETNK1, EBP, RANBP2, DICER1, SF3B1, ECT2, SLC34A2, PRKCB, DNMT3A, EBF1, CDH11, KMT2C, TRIM27, BCL11B, TPR, AFDN, MAL, SRSF2, MB, MUC1, STK11, PTK6, TLX1, KIT, CNTRL, ESR1, LARP4B, PAX7, SALL4, ZNF2, SETBP1, FBL, PCM1, ITK, TENT5C, BCL9, CDH10, CRTC1, EZH2, TOP1, BTK, AR, MYCN, FAM131B, HLF, NFKBIE, SP9, CNOT3, AXIN2, FES, HSP90AA1, FAT1, GRM3, DRG1, HNF1A, PRDM1, PRKAR1A, GATA1, SH3GL1, FCGR2B, SPECC1, SMARCA4, MUC16, NFKB2, ATIC, ALB, WNK2, DCAF12, ERBB3, MRTFA, C7, NONO, PRF1, PTPN6, FAM47C, CLTCL1, ZNF429, ROS1, BIRC6, TBL1X, FGFR1, CREBBP, BRIP1, LMNA, SRC, CARD11, MED1, ETV5, SSX1, COL2A1, TCF7, RALGDS, STRN, KDM5A, MAP2, TEC, CCNE1, MYH1, GATA2, UBP1, AKAP9, FLT4, GK, CDH1, FANCE, FH, ZNF384, SFPQ, ARID1A, MAFB, WIF1, TFPT, RP1, MECOM, NCOR2, RAD21, CAMTA1, SMO, PTPN1, ERC1, HOXD1, CARS1, ACSL3, FLNA, FANCC, CCND3, TRRAP, PTCH1, ARAF, RARA, COL3A1, NCKIPSD, RUNX1, IL7, CDC7, F2, PRKACA, ERCC3, ISX, KLK2, MAP2K1, ARNT, LASP1, NUMA1, CCND1, GNAQ, HOXC13, NUP214, TAT, FBLN2, SBDS, PIM1, PSD, IL7R, TP53, DGCR8, FLI1, EXT1, BIRC3, ERBB4, RGPD3, ERCC2, PTPRK, ACSL6, SP8, TRIM3, MUC4, RHOA, FAS, WT1, BAP1, NF2, ELL, ELK4, NAB2, GMPS, KDSR, ARHGEF12, TSC2, LRP1B, CDK4, PARG, CANT1, CEP89, APOB, RIN2, HIF1A, TSHR, CCR4, NCOA1, POLG, NCOA2, GATA3, GRIN2A, DDR2, ARHGEF1, CHEK2, PMS2, CYSLTR2, CACNA1D, CUL3, CCNB1, ZNF521, CTNNA2, MALT1, CNTNAP2, PDE4D, SUFU, PPFIBP1, AKT1, TRIM33, PML, ACVR2A, STAT5B, NUTM2A, ETV4, TNFRSF14, FOXP1, NSD2, STAG1, EXT2, NT5C2, PTPRC, TSC1, ECT2L, SP1, LAT, XPA, RCC2, ZCCHC8, KMT2D, MLLT1, CDKN1B, RAD51B, FCRL4, STIL, ATM, EGFR, SOX2, CHD7, BCL2, TCF7L2, LIFR, FEN1, KIAA1549, BRAF, NBN, THRAP3, IRF4, TFG, PRPF4, NRG1, THRA, ARHGAP26, NUP98, ELF3, MLF1, BCL11A, OXR1, MLLT6, ZMYM3, CHD2, CALR, CIC, KCNJ5, GPC3, FIBP, PIK3CB, SPEN, IST1, MMUT, MYH11, DAXX, POLE, MYH9, H3C2, CBL, ALDH2, WWP2, NR4A3, C5, CBLB, MAP2K2, SMC1A, CSMD3, CYLD, SMARCB1, ELN, BCOR, MSH6, NSD3, SP6, SRSF3, MB21D2, HOXA1, KDM6A, LEF1, RAF1, CDH17, CDK12, ARHGAP5, MYD88, CTNND1, YOD1, TNN, SYK, LARP4, A1CF, ERCC4, ATR, LMO1, C3, ARC, CS, HSP90AB1, TNFRSF17, FHIT, CTNND2, MYC, PIK3R1, TRIM2, GC, DDX3X
Column: 41525_2021_229_MOESM2_ESM.xlsx-Supplementary_Data_1c-Unnamed_18
Caption: Table **1**  Supplementary Data 1

Genes (820): KDR, IL21R, ETV4, CD79A, LARP4, STAG1, PABPC1, ATF1, STIL, SLC45A3, DCTN1, MAX, PDGFRB, ZEB1, VTI1A, RAC1, CRLF2, ROS1, COL2A1, TRIM2, HOXA9, BCR, POU5F1, TNF, LIFR, CEP89, EBF1, F2, ID1, PRKACA, FEN1, ELF3, MLF1, FLNA, CYLD, MYH9, NOTCH2, FBL, CBL, TGFBR2, F7, STAG2, F5, GPHN, MYCN, FANCC, OLIG2, SMAD3, NFKB2, SGK1, ARNT, SRC, FLI1, PARG, FANCE, CLTCL1, BCL9L, IL6, CDKN2A, ERBB4, FAT1, SDHB, RD3, DCD, BMPR1A, CALR, SIRPA, ZBTB1, MSN, RNF43, KIT, GK, RHOH, FAH, STAT6, FGFR2, CRTC3, KIAA1549, MYOD1, CSF3R, CCR7, LMO2, TBL1XR1, GATA2, BMP5, KAT6A, RSPO3, BCL10, PTPN1, CLTC, SPEN, SETBP1, GNAS, CNOT3, CARS1, PSD, CRNKL1, DCT, KLF6, KMT2D, CAMTA1, SSX4, JAK1, JAK3, ERG, IL21, PTPN13, NIN, MUC16, KCNJ5, ACVR1, BRD4, CSF3, TSC2, ARAF, CA4, PREX2, TCF7, BRD3, NCOR1, TFRC, GATA3, SS18L1, PTPRT, EGF, SRSF2, HOXC11, GPC3, ROBO2, ZNF429, RSF1, XPO1, CDK6, MB21D2, COX6C, NACA, CDH10, MYO5A, CCNC, CHD4, REL, CDX2, XPA, S100A7, NCOA2, PAX8, FSTL3, MAML2, ARHGEF12, WAS, CHD2, PDE4D, RAF1, AFF1, ZCCHC8, PDCD1, EZR, PTK6, RBM10, NF1, KMT2A, RAD51B, TLX3, APC, HOXA11, APOBEC3B, CREB3L1, RHO, RNF2, TOP1, AKT1, WWP2, USP6, MLLT11, FST, ZMYM3, FGFR1, PAX5, RET, WIF1, THRA, EPHA3, KRAS, ZNF479, TAL2, TF, CREB3L2, GOPC, EIF3E, CHD7, HNF1A, ISX, PCM1, KEAP1, EZH2, CD274, TG, ZRSR2, PTCH1, SI, CCNE1, ARID1B, NUTM1, CHST1, IKBKB, CDK1, CDC73, FAT4, KDM5A, ITK, SP6, KLF4, C5, TAF15, IL2, RPL22, CACNA1D, CIC, RECQL, CDK4, KTN1, FBXO11, NR4A3, ATP1A1, SDC4, BCL2L12, CTCF, TFE3, BRIP1, FLCN, ALK, ABI1, EGFR, POLE, BTK, SETD2, MDM4, ATIC, STAT5B, CBLB, PRKCB, FCRL4, GRM3, ACSL3, KNSTRN, TRRAP, ERBB2, MYH11, CR1, NRAS, PTPRK, C3, FCGR2B, LRP1B, PRDM16, CTNNA2, BCL11A, LCP1, TCEA1, USP8, CD27, ZNRF3, HSP90AB1, MDM2, FAM135B, MUTYH, H3-3A, BCLAF1, MET, ZNF331, ZNF3, PDC, ZFHX3, TSHR, SOX2, RHOA, TCL1A, ERCC2, AK2, MALT1, WT1, MYCL, PDGFRA, ZNF384, CCR4, HMGA2, ERBB3, CDH17, ETV1, FBXW7, CSF1R, MTCP1, SDHA, TPM4, MLLT6, BCL7A, FBLN2, CA1, TMPRSS2, COL3A1, TH, CD2, LAT, FLT3, LEF1, AKT2, IL6ST, HSP90AA1, CD28, NKX2-1, CHEK2, ANK1, RNF4, NCOR2, LIF, FKBP9, KDM6A, FOXP1, ERCC3, CTNND2, LZTR1, CER1, CD7, SDHAF2, NFIB, XPC, ASXL2, TAF1, EWSR1, ARID1A, PIK3CB, RANBP2, FGFR3, DDX1, SUFU, NONO, ERC1, FNBP1, ERCC4, SET, POLD1, SMARCE1, CNBD1, TRIM24, RGPD3, KL, MSH2, MLLT10, PPP2R1A, BLM, FH, MRTFA, MED1, HMGA1, TSC1, AFF3, NF2, SMARCB1, HOXD13, BUB1, NDRG1, GNAQ, B2M, TNK1, BCL2L1, CS, CCNB1IP1, C7, GNA11, TLX1, CD79B, HRAS, HNRNPA2B1, F12, AMER1, CLP1, AXIN2, CBLC, NUMA1, DAXX, STAT3, HIC2, RUNX1T1, MLLT1, CDH11, MB, SH2B3, PPARG, SDHD, DNMT3A, CYSLTR2, CDK12, SPECC1, RMI2, FUS, LRP1, POLQ, ZNF521, CSMD3, FANCA, ELN, PTPN6, NT5C, DDIT3, CREB1, AK1, PHF6, CP, H3-3B, DDX3X, SFPQ, THRAP3, PPP6C, RCC2, MEN1, PBRM1, ASXL1, MAL, PRDM1, MLH1, SSX2, CASP8, STK11, PPM1D, YWHAE, SF3B1, TMEM127, BTG1, BCL2, MAP2K1, HR, HERPUD1, CHST11, TET1, NTHL1, PRPF40B, PF4, MYH1, PTEN, CHIC2, H3C2, TNFRSF17, DGCR8, OTC, ITGAV, NTRK1, MT3, MYC, ATM, MECOM, PPFIBP1, DDB2, PMS1, CSF1, NCOA4, TNFAIP3, TCF7L2, COA1, TK1, SP9, C6, IK, CREB3, BAP1, PDGFB, CANT1, CBFA2T3, SMC1A, CDC7, BCOR, SLC34A2, DCAF12, ACKR3, PALB2, KAT6B, MPL, FGFR4, PDCD1LG2, ECT2L, ATR, CHCHD7, DDX6, DCAF12L2, PAFAH1B2, RSPO2, ELK4, MAFB, NSD1, SALL4, FOXO4, FAM47C, MGA, U2AF1, FIP1L1, OXR1, SMAD4, UBR5, CYP2C8, NUP98, CDKN2C, HLF, ERCC5, F3, CNTRL, TNFRSF14, ZNF19, TPM3, CD209, MUC4, TEC, MTOR, ECT2, NSD3, NCKIPSD, BUB1B, HIP1, PIK3R1, COL1A1, ARHGAP26, MAP2K4, HMGN2, BRCA1, TRIP11, CA2, ID2, BCL11B, POT1, TAL1, PDE4DIP, ELF4, SKI, CDH1, TNC, AMT, LMO1, IRS4, PHOX2B, KDSR, NSD2, ARC, IST1, NFATC2, ZNF2, PLCG1, NFKBIE, TP63, HLA-A, GLI1, RPL5, EIF4A2, NT5C2, FOXO3, PIM1, BARD1, A1CF, PRRX1, GMPS, TCP1, MAP2K2, LMNA, HOXD11, MNX1, ZBTB16, LARP4B, COA4, RECQL4, PLAG1, MMUT, KIF5B, FLT4, BCL3, CD74, FUBP1, BIRC3, ABL2, EPAS1, LASP1, SS18, ETNK1, AIP, CRTC1, CEBPA, DUX4, RARA, LHFPL6, SBDS, IL7R, GAS7, KNL1, ELL, CARD11, BCL6, MAP3K13, P2RY8, PTPRB, SDHC, QKI, JUN, IRF4, NUTM2A, LSM1, TRAF7, SSX1, PML, PIERCE2, CIITA, BCORL1, AR, GATA1, BCL9, HOXA13, MAP2, RAN, EP300, EED, NFE2L2, CCDC6, ETV6, AKT3, NOTCH1, RBM15, HOXC13, HOXD1, PWWP2A, CCND1, RB1, PBX1, MYB, ASPSCR1, BRCA2, AKAP9, ACVR2A, AXIN1, PRDM2, MAF, PAX7, EIF1, SP8, DNM2, HEY1, NPM1, PTPRC, GOLGA5, TCF12, RGS7, ARHGEF1, RP1, RNF213, RCE1, DCC, POU2AF1, PRF1, PAX3, PRKAR1A, FHIT, SND1, NBEA, CTNND1, PER1, EN1, ATRX, ATP2B3, TBXT, TP53, HOXA1, IKZF1, EPHA7, TRIM3, WWTR1, TET2, FAS, IL7, RAP1GDS1, CCND3, TRIM27, PIK3CA, ACSL6, IDH2, LCK, IDH1, PMS2, CCNB1, RAD21, RAD51, EIF1AX, TFEB, AK3, SP1, TFPT, SOCS1, NUTM2B, FOXO1, CXCR4, ARID2, BRAF, SH3GL1, CDKN1B, ABL1, RIN2, CREBBP, PICALM, EXT2, LSM14A, EXT1, RLF, TAT, RDM1, ARHGAP5, SPOP, FAM131B, YOD1, SYK, SMARCD1, KMT2C, MN1, SHTN1, CNTNAP2, HOOK3, TBP, MSI2, MUC1, CTNNB1, DDX10, UBP1, SRGAP3, CDKN1A, ESR1, SMAD2, KDM5C, GC, LYL1, KAT7, SRSF3, LRIG3, MITF, FANCD2, TBL1X, PRCC, PCBP1, POLG, APOB, TRIM33, TENT5C, MAP3K1, JAK2, PSIP1, KLK2, BIRC6, NUP214, TFG, RPN1, EPS15, NFE2, SFRP4, MED12, EML4, PC, VHL, CDC6, RABEP1, CEP43, ETV5, CCND2, PRPF4, TERT, MYD88, NRG1, RPL10, TCF3, TNN, DRG1, VAV1, GRIN2A, FOXA1, DDR2, SMARCA4, ALB, WDCP, RUNX1, JAZF1, MAPK1, CLIP1, LPP, SMO, PTPN11, SF1, SUZ12, NCOA1, CUL3, NTRK3, OMD, EBP, WRN, DROSHA, FOXL2, MLLT3, TBX3, DEK, RALGDS, CUX1, UTY, FOXR1, MTA1, DICER1, NBN, AFF4, FES, AFDN, NAB2, ALDH2, TPR, FANCG, HIF1A, STRN, WNK2, CBFB, FAT3, FIBP, MSH6, DDX5
Column: 41525_2021_229_MOESM2_ESM.xlsx-Supplementary_Data_1d-Unnamed_3
Caption: Table **1**  Supplementary Data 1

Genes (783): PAX5, SMC1A, BRIP1, DDB2, CA1, TG, KMT2A, AK1, HOXC13, RECQL, RAD51B, SETD2, IL7, EXT2, C6, CXCR4, CD2, ARID1B, PBX1, CHD7, BRCA2, MAP2K1, DEK, PCM1, KIF5B, KIAA1549, MUC1, ASPSCR1, LAT, CDKN1B, COL1A1, TGFBR2, CTNND2, NPM1, CBFB, MLH1, RABEP1, C7, TRIM3, DCT, HMGA1, SP8, CBFA2T3, HMGN2, CDKN1A, LRP1, PIK3CB, JUN, SMAD2, DNAJB1, HLA-A, CREB1, CYLD, EGFR, TFEB, RECQL4, NCOR1, HSP90AB1, RPL10, ARNT, HR, TAF1, SFRP4, APOBEC3B, DCAF12, PARG, EZR, WIF1, ARID2, PABPC1, BLM, CYSLTR2, HIP1, XPC, NBEA, PSD, DNMT3A, ARAF, GATA2, ZNF521, CCR4, ZBTB1, PMS1, NTRK1, KMT2D, AFF3, ASXL1, TENT5C, TRIM24, CP, HOOK3, POU2AF1, IRF4, ZFHX3, WWP2, SS18, KTN1, LRIG3, CD79A, ALK, STK11, MALT1, BAP1, PTPN1, UBR5, DICER1, MYH1, PDC, CDK1, ATM, NAB2, FKBP9, BRD3, MYH9, FLNA, S100A7, BCL9, ZNRF3, PAX8, TAF15, ECT2, PPARG, STAT6, NT5C2, FOXP1, AKAP9, DROSHA, CHST11, MAX, AKT1, PRRX1, FAT3, PRF1, TCF3, CD79B, ETV6, MYOD1, CEBPA, SEPTIN9, SMAD3, FOXA1, MLLT10, FEN1, TFE3, SOX2, MTA1, ACVR2A, BCLAF1, AFDN, CD28, MRTFA, RALGDS, TRIM33, TCL1A, AFF1, MYCN, FANCE, RUNX1T1, CASP8, LRP1B, NUTM2A, WWTR1, ATP1A1, POLD1, PTPRK, MDM2, F2, TET2, CER1, ERCC2, CYP2C8, BCL3, CR1, ETV4, TERT, WNK2, RCC2, RPL5, TBL1X, ANK1, HERPUD1, NONO, TF, AXIN1, RUNX1, PRDM1, FUBP1, NIN, CDH1, PPP6C, ERBB4, JAK3, LMO1, PDE4D, PICALM, FLT4, CD74, RAD21, TSC1, ERBB3, TRIP11, PPFIBP1, ERBB2, BTK, AFF4, HOXC11, CEP89, CCDC6, PRPF40B, AMT, ATRX, BCL11B, STAT3, SH3GL1, THRA, PDCD1LG2, HOXD11, PMS2, PIM1, MYC, KDR, STRN, EBP, BCL2L12, KAT7, BRCA1, OTC, MED12, LIFR, MAFB, RPL22, ELF4, CDC73, TBP, PLAG1, NSD1, LPP, LHFPL6, MYO5A, TMPRSS2, LMNA, TBX3, RGPD3, CNBD1, CLP1, EPHA7, ECT2L, IDH1, AXIN2, MET, FSTL3, FHIT, KLF4, MN1, FCGR2B, SP1, NCOR2, EPAS1, NBN, SUFU, ROS1, FH, BCL10, BMPR1A, PHOX2B, EPHA3, LASP1, FAT4, SND1, NACA, TOP1, ARHGAP5, MAF, FAS, ACSL3, CDK4, ITGAV, RSPO3, AK2, CRNKL1, TH, JAK1, F5, CNOT3, CS, IL21, SMARCA4, RBM10, CTCF, SBDS, DCTN1, TSC2, SKI, ZNF2, SHTN1, FIBP, PTPN13, PAX7, REL, PDGFRA, NCOA1, DDX10, HMGA2, OLIG2, PTEN, FANCA, SSX1, TPM3, MAP2K2, NCOA2, FAM135B, PRDM16, CRTC1, MAP2K4, MDM4, FLT3, CIC, NTHL1, BCL11A, SGK1, YWHAE, EBF1, PIK3CA, ARHGEF1, CLTC, CALR, RGS7, RPN1, MAP2, CDK12, LARP4B, BCL2, AMER1, EPS15, NUP98, CRLF2, MAL, RAP1GDS1, CHIC2, C5, ELK4, HOXA11, FOXO3, BCL6, FAM47C, PDGFB, FOXR1, CREB3L2, STIL, CSF3, MTOR, DDIT3, PPM1D, ABL1, ESR1, ACSL6, SPOP, TCF12, CANT1, OXR1, CHST1, FANCG, PTPRB, VAV1, KAT6B, NFE2L2, ISX, IRS4, ID3, FES, AR, CDC6, VHL, TNC, RIN2, GNAS, RNF43, CBLC, CTNNB1, H3-3A, CSMD3, CREBBP, SEPTIN6, MEN1, BCORL1, CHD2, RAF1, ELN, SPECC1, DDX6, SH2B3, CEP43, FOXO1, HIF1A, IKZF1, SP6, NUP214, TPR, NCOA4, ARHGEF12, SS18L1, PRCC, ATR, GPHN, NF2, NR4A3, ITK, BCR, HEY1, WRN, HIC2, AKT3, ASXL2, KNSTRN, MAML2, MAP3K13, DDR2, C2, LARP4, POLQ, PDGFRB, FLI1, TPM4, CTNND1, PDE4DIP, ZNF19, NSD2, BIRC6, PTK6, IK, HNRNPA2B1, FAT1, FGFR3, GNAQ, RHOA, TRIM27, TFRC, PTCH1, GAS7, PWWP2A, PRPF4, SET, NT5C, GOPC, MUC16, CBLB, SDHAF2, ARC, CCND3, BCL9L, ARHGAP26, PPP2R1A, LIF, FLCN, IL6ST, IDH2, PML, CD27, TNN, NFKBIE, COL2A1, B2M, SSX4, TCF7, MLLT6, ARID1A, TRRAP, KEAP1, FAM131B, ZRSR2, SI, ERCC5, CA4, RP1, HLF, EIF3E, PTPN6, TLX3, LEF1, IKBKB, CDK6, TP63, CSF1, TCP1, TNFAIP3, KIT, HSP90AA1, RD3, NDRG1, SMARCD1, GNA11, ATP2B3, MSI2, ZNF429, GOLGA5, IST1, TNFRSF14, SIRPA, SDHB, ZNF479, CREB3, CIITA, KDM5C, ELF3, SRC, TAL1, MSH2, CCR7, MAPK1, AIP, CDX2, MED1, RLF, HOXD13, CHEK2, XPA, TP53, POLE, NF1, PTPRC, DDX5, GC, BCOR, ALDH2, LCP1, MAP3K1, WDCP, SYK, SLC45A3, APC, MITF, KL, PAX3, DAXX, APOB, PALB2, PC, UTY, DGCR8, CD7, MNX1, FOXO4, ABI1, CRTC3, CCNE1, SMARCE1, PRKAR1A, EXT1, ZEB1, MYCL, TEC, BMP5, RET, DRG1, FNBP1, ID1, PDCD1, TAT, GRM3, PBRM1, ERCC4, PSIP1, NUTM1, CNTRL, STAT5B, BUB1B, ALB, FUS, NFIB, FIP1L1, CDH11, STAG2, AKT2, ERG, NFE2, SMARCB1, EP300, TNK1, OMD, AK3, H4C9, GK, LZTR1, RB1, ERCC3, CTNNA2, CACNA1D, MLLT1, EIF1, KDM6A, VTI1A, NOTCH1, FAH, SLC34A2, FANCD2, PLCG1, TK1, SF1, CLIP1, PER1, ZNF384, MUC4, THRAP3, QKI, CUX1, IL21R, FBL, PREX2, TNF, SMO, TLX1, SPEN, POU5F1, BRD4, NKX2-1, BRAF, ZNF3, TRIM2, POT1, XPO1, USP6, KRAS, MGA, MMUT, SRGAP3, GLI1, EED, NFKB2, KMT2C, ACVR1, SRSF2, WT1, MSN, BCL2L1, TFPT, FOXL2, SDHA, F12, RARA, MUTYH, LSM14A, LCK, TFG, EWSR1, TBXT, CHD4, RDM1, USP8, MPL, ROBO2, EN1, NOTCH2, FST, DNM2, FGFR2, BARD1, SALL4, FGFR1, KCNJ5, CBL, FANCC, TCEA1, RBM15, PRKACA, BIRC3, EIF4A2, CDKN2A, NSD3, ACKR3, CSF3R, HOXA1, JAK2, CUL3, CCNB1IP1, ETV1, PIK3R1, KDM5A, TMEM127, A1CF, RCE1, MYD88, SF3B1, PTPRT, UBP1, SP9, H3-3B, BTG1, F7, NTRK3, MB21D2, FCRL4, CDC7, SETBP1, KAT6A, CDH10, BUB1, ZNF331, TSHR, CCND1, NRAS, CCNC, MECOM, CSF1R, JAZF1, NRG1, TBL1XR1, ATIC, HOXD1, POLG, SUZ12, COL3A1, GRIN2A, IL7R, GATA3, HNF1A, PTPN11, DDX3X, WAS, CARD11, GMPS, GPC3, RHO, MYB, ZBTB16, MSH6, CNTNAP2, KLF6, CLTCL1, CCNB1, SEPTIN5, TET1, FBLN2, MLLT3, STAG1, PRDM2, H3C2, CAMTA1, PF4, DDX1, PHF6, C3, EGF, HOXA13, MYH11, CREB3L1, RSPO2, PRKCB, ZMYM3, EZH2, RAN, KNL1, GATA1, KLK2, FBXO11, RAC1, ETV5, EML4, P2RY8, PCBP1, RSF1, FBXW7, FGFR4, ERC1, RANBP2, TCF7L2, ETNK1, NCKIPSD, HOXA9, CDH17, DCAF12L2, SMAD4, RNF213, NUMA1, COX6C, ABL2, TRAF7, ZCCHC8, DCC, IL6, NUTM2B, NFATC2, CARS1, ELL
Column: 41525_2021_229_MOESM2_ESM.xlsx-Supplementary_Data_1d-Unnamed_6
Caption: Table **1**  Supplementary Data 1

Genes (793): ATF1, IL6ST, FANCD2, HOXD11, CA4, TCF12, LMO2, GNAS, RAP1GDS1, CTNND2, DNM2, PIK3CA, RARA, DCC, ANK1, FUS, MYH9, MUC4, SEPTIN5, ZCCHC8, TCEA1, HOXD13, ERBB2, ERCC5, TNC, WWTR1, ERG, HIF1A, SDHAF2, ELF3, PICALM, AIP, WDCP, MYH1, KLF6, ZRSR2, PTPN1, CD209, AK1, CDK4, TLX1, ELN, LARP4B, COX6C, MN1, MYD88, PAX8, RALGDS, CHEK2, RSPO3, KRAS, SSX1, VHL, AKAP9, NSD2, TFEB, HOXA1, UBR5, PTPRT, TNFAIP3, CBFB, SALL4, VTI1A, ACVR1, APC, FAT3, TF, TPM3, PRKAR1A, TH, DDX6, ZEB1, NRG1, IL7, BCOR, MLLT3, EIF1, BCL7A, SGK1, CDKN2A, MITF, GNAQ, SP1, RANBP2, IKBKB, CCND3, TNF, HOXC13, CALR, SDHD, C6, BRD3, UBP1, MSN, MYB, NUTM1, TAF15, CYLD, DCTN1, IDH2, NUTM2B, NT5C, ABI1, WAS, NIN, BTK, DICER1, DAXX, KDM5A, H3-3A, SKI, ETV4, CDKN1B, DUX4, PML, RSPO2, LASP1, FOXP1, TAL1, RCE1, PMS2, LHFPL6, CER1, TPR, RSF1, NPM1, ERCC2, MTA1, IL7R, RABEP1, SBDS, FLNA, SUFU, BCL10, B2M, NUMA1, SMC1A, PARG, STAT3, MEN1, NOTCH2, KMT2C, EBP, NCOR2, CSF3, BAP1, RMI2, KEAP1, CTNND1, SPEN, WT1, IL21, F2, PRDM1, TNN, RAC1, IL2, LPP, PTPRK, ZNRF3, SETD2, TMEM127, PSD, BCORL1, IL6, NAB2, ESR1, CHD7, KAT6B, RBM15, NFKBIE, TEC, CYSLTR2, FHIT, SH3GL1, VAV1, CBLC, FANCE, RPL22, TBX3, MGA, NFATC2, LRIG3, SDHA, ZFHX3, ZNF384, ABL1, TCP1, PRPF40B, CLIP1, MAPK1, RP1, ITK, SF3B1, PPP6C, SEPTIN9, POT1, APOBEC3B, KIAA1549, MPL, IKZF1, KCNJ5, LCP1, KIF5B, ERCC3, ERBB3, IL21R, RHOA, FST, RAD51B, SI, YWHAE, PC, CSF1, WRN, KMT2D, FNBP1, CHIC2, SYK, HRAS, LRP1B, NUTM2A, TG, GC, RDM1, NRAS, CHST1, PTPN13, FLT4, LMNA, ZNF331, MLLT11, RD3, MAP2, ACSL6, CUX1, CDH17, FGFR4, COL1A1, CDC7, THRA, MLLT6, LMO1, CHD2, DCD, SDHC, S100A7, AK3, MAP3K1, NTHL1, CA1, HMGA2, EP300, CS, CTNNA2, NCOA2, CD27, CBFA2T3, P2RY8, MTCP1, EWSR1, STIL, TRIM27, AXIN2, FGFR2, CCNE1, GOPC, PTCH1, SUZ12, USP8, PDCD1LG2, PMS1, POU5F1, PDE4D, CIITA, TAT, RNF213, IDH1, MAP2K1, MED1, FANCC, ITGAV, ECT2L, PAX3, BCL11B, EGF, NFIB, FAT4, CLTC, ATP2B3, NR4A3, LZTR1, EED, STK11, PRCC, ACSL3, PSIP1, CCNB1, AFF3, NFE2, TET1, CCNC, KAT7, FAM131B, BRAF, TBP, RECQL4, HOXA11, CDKN2C, KDM5C, HSP90AA1, GPC3, ARHGEF12, ALB, RLF, RGS7, SFPQ, KIT, KDR, SH2B3, RIN2, ETV6, ROS1, MAX, IST1, PER1, EPAS1, MRTFA, SMAD2, F3, SMAD4, SHTN1, HEY1, MED12, PDGFRB, MAP3K13, SET, IRF4, SMARCD1, ARAF, MUC1, RAF1, BCR, SPOP, CCND2, PIK3CB, DDR2, JAK1, MUTYH, FKBP9, FOXR1, FIP1L1, ZBTB16, FANCG, GRIN2A, PRDM2, CREB3, TLX3, NACA, EIF3E, BCL3, C5, CAMTA1, CDH10, PPM1D, RGPD3, CREB1, NF1, STRN, CCR7, HIP1, PIM1, JAK2, CARS1, HOOK3, LARP4, CCNB1IP1, NONO, TRIM2, NBN, EPHA3, RAD21, CBLB, CASP8, OTC, PIERCE2, BCL6, CD7, TCF3, STAT6, PRKCB, XPA, EXT1, CREB3L2, AXIN1, RPL10, CDK12, STAG1, CDKN1A, LRP1, ACVR2A, TRAF7, CNOT3, XPO1, CDH11, EZH2, CACNA1D, DROSHA, FGFR3, NBEA, BLM, PREX2, FANCA, FAM135B, CD274, FOXA1, TRIM3, ECT2, CDK1, CRTC3, PRKACA, ATM, DNMT3A, CYP2C8, MECOM, DDIT3, CNBP, AFF1, PRPF4, HLF, CBL, PDGFB, COA1, CDC73, FIBP, ALDH2, PTK6, MLH1, MSH2, BRD4, NFKB2, FAH, NCOA4, SLC34A2, ARID1B, MT2A, NCOA1, SS18, TGFBR2, MUC16, ROBO2, CSMD3, ARNT, CTCF, MYH11, NSD1, DDX5, DDX1, TNFRSF14, HMGA1, DCT, ARHGAP26, FUBP1, AFDN, PTEN, U2AF1, RNF4, F12, CDK6, FES, KMT2A, MYC, EXT2, GAS7, F5, CRLF2, TBXT, KAT6A, FSTL3, SMARCA4, BUB1, TRIP11, GATA3, CTNNB1, KLK2, TBL1XR1, FBXW7, ATR, CLP1, THRAP3, FGFR1, IK, ETNK1, FH, DDX3X, ELF4, CDH1, MB21D2, BARD1, RCC2, CHCHD7, ACKR3, CD2, POLG, GPHN, EIF1AX, TFE3, PRDM16, AMT, DDX10, ETV1, BCL2L1, ID2, NOTCH1, RECQL, SF1, TSC2, ALK, MNX1, GOLGA5, MAP2K4, HR, DCAF12, CARD11, SMAD3, FAS, KNL1, CREB3L1, PPFIBP1, PAX7, HMGN2, ELK4, AKT1, ZNF2, APOB, EPS15, CHD4, TSHR, PAX5, SS18L1, PDE4DIP, ZNF3, TRIM33, HNF1A, PF4, PAFAH1B2, CD79B, CSF1R, A1CF, SMO, PBX1, SMARCE1, MAP2K2, MB, MAML2, CCND1, LYL1, NSD3, MT3, GATA2, RAN, SETBP1, TP53, RPN1, PBRM1, FCGR2B, KDSR, NFE2L2, SP9, SDHB, COL2A1, SP6, TFG, EPHA7, PLCG1, TRIM24, MTOR, TCL1A, BIRC3, TNK1, TK1, TAF1, ZNF429, CLTCL1, UTY, MMUT, ARID2, TRRAP, RBM10, AFF4, ERCC4, CIC, ARHGEF1, DEK, ZNF19, SRSF3, CRNKL1, EBF1, GLI1, FLT3, SND1, FBLN2, GMPS, GK, DGCR8, RNF43, PIK3R1, KDM6A, KNSTRN, KTN1, EGFR, FLCN, MALT1, NDRG1, RB1, ZBTB1, CDC6, ARHGAP5, AKT2, FLI1, TOP1, AR, DNAJB1, NT5C2, PRRX1, MET, PHF6, ZNF521, CD79A, BRCA2, AK2, PTPN6, SRC, BCLAF1, CNBD1, NTRK1, DDB2, DRG1, FBXO11, BMPR1A, CDX2, SPECC1, TSC1, RUNX1, BCL2L12, ASPSCR1, JAK3, GRM3, ISX, FEV, CREBBP, CNTRL, ZMYM3, PDGFRA, SFRP4, CA2, EZR, ASXL2, SP8, TENT5C, RHO, FAT1, ATP1A1, RHOH, RPL5, PCM1, PHOX2B, ZNF479, FOXO3, NUP214, SDC4, C7, CEP89, FOXO4, ERBB4, TFPT, CCDC6, NTRK3, PPP2R1A, AKT3, SEPTIN6, HOXA9, CANT1, RUNX1T1, QKI, BCL2, SSX2, TET2, MLLT1, CR1, NCKIPSD, STAT5B, MYOD1, MAL, TBL1X, CXCR4, LSM14A, POLE, BIRC6, BCL9, TMPRSS2, FCRL4, SMARCB1, GNA11, CP, FOXO1, SLC45A3, CD28, F7, GATA1, BMP5, MDM4, RAD51, ELL, ABL2, BCL11A, PTPRC, MSI2, POU2AF1, USP6, WNK2, PTPRB, PALB2, CRTC1, RET, ATRX, ETV5, ERC1, RNF2, TP63, EML4, HERPUD1, WWP2, LSM1, BCL9L, PPARG, HSP90AB1, KLF4, CSF3R, WIF1, LCK, PTPN11, NCOR1, OXR1, LIFR, XPC, CNTNAP2, TERT, ASXL1, LEF1, FBL, BRCA1, MSH6, TPM4, EIF4A2, BUB1B, HLA-A, CD74, ARID1A, TFRC, COL3A1, REL, HNRNPA2B1, PWWP2A, JAZF1, POLD1, PDCD1, ATIC, SRGAP3, POLQ, TCF7L2, MDM2, LAT, CUL3, C3, TCF7, TNFRSF17, PDC, STAG2, MYO5A, LIF, MLF1, SIRPA, SRSF2, NF2, CEP43, CHST11, KL, PLAG1, PABPC1, NUP98, BRIP1, MLLT10
Column: 41525_2021_229_MOESM2_ESM.xlsx-Supplementary_Data_1d-Unnamed_9
Caption: Table **1**  Supplementary Data 1

Genes (609): TGFBR2, BCL9L, H3-3A, SGK1, FGFR3, ELL, MET, KNSTRN, NCOA4, ASXL2, KLF4, HMGN2, FBXW7, AXIN1, MYO5A, FOXO4, TRIM33, PRRX1, CDX2, TLX1, ESR1, EIF1, CUX1, CDH10, TRIM2, PAX8, BIRC6, BMP5, CRTC1, POT1, RALGDS, KTN1, ATP1A1, RAP1GDS1, CD7, ERC1, ACKR3, SHTN1, AFF4, MAPK1, ROS1, NDRG1, MYB, HR, ETNK1, FCRL4, CEP89, TRIM3, ZNF19, BARD1, NUTM1, FST, ROBO2, MUC4, BCL3, CD209, PRCC, IDH2, XPO1, CER1, ZNF429, JAK3, EIF1AX, CHST1, EPAS1, ETV5, ACSL6, ERCC5, SEPTIN5, PLCG1, SP8, EBP, POLE, MLLT3, ARC, ELF4, SMAD4, MN1, BCOR, DNM2, TCF12, BLM, BMPR1A, PRKAR1A, SDC4, RSPO2, TPM3, RARA, MAL, PDE4D, TBP, PTEN, RNF4, CUL3, CNBP, FOXP1, CANT1, EZR, ZNF331, ZNF3, PHOX2B, AKT2, GPC3, PDC, CD274, KLK2, JAZF1, CBLB, AKT3, SMARCB1, BCL2, BCL9, RNF43, PABPC1, RAD21, FOXL2, NUTM2A, FOXO3, TFEB, NR4A3, CEP43, CARD11, NUTM2B, FBL, GOPC, MAP3K1, FES, MITF, HLF, LARP4, FAM135B, OLIG2, F3, FHIT, COL2A1, CD27, PRPF4, OMD, GNAS, RSF1, MDM4, PIK3R1, LMO1, PTPN1, MALT1, VHL, CHD4, SEPTIN9, PAX5, GK, A1CF, CYSLTR2, PCM1, SPOP, CD74, ID2, LZTR1, ARHGAP5, CDK12, LHFPL6, TMEM127, NKX2-1, SET, EPS15, EPHA7, KDSR, CHD2, ETV1, RUNX1T1, SOCS1, HMGA2, MUC16, TFE3, FLNA, MLF1, ERBB3, KMT2A, BCL10, DNAJB1, BRD3, GATA3, HSP90AB1, MSN, CCR7, TRRAP, ZEB1, IL7R, BCL7A, TBL1X, GRM3, DCT, POLQ, WDCP, CS, MMUT, MAX, ANK1, RGPD3, TET1, CDKN2A, DAXX, LASP1, CARS1, CCNB1, TP63, SS18, RGS7, CIITA, PPFIBP1, SDHC, MAFB, TCF7, SUZ12, CCND3, ASXL1, PRKACA, FEN1, COL3A1, CBL, FLT3, CDKN1B, SND1, TSHR, SRSF3, AFF1, PREX2, TMPRSS2, KAT6A, RHOA, ZNF2, GPHN, CSF1R, NRAS, TCF3, CDH11, ZNRF3, HOXD13, THRA, RANBP2, EED, KRAS, GAS7, AFF3, CREB3L2, SIRPA, SDHB, CDC73, STAT3, EP300, CNTNAP2, XPA, IL7, LCP1, TBX3, CSF1, DEK, BRIP1, SFPQ, CLTC, RECQL, HOXA13, IRF4, BRAF, TCEA1, NCOA1, CREB1, CREB3L1, HOOK3, ELF3, RHOH, BIRC3, ELN, EXT1, RHO, RNF2, MTOR, EGFR, LRP1B, EN1, LMNA, YOD1, RD3, EBF1, FGFR2, NOTCH2, STAG2, CSMD3, RAD51B, NSD1, YWHAE, NONO, PSIP1, IL21R, REL, CREBBP, KMT2C, ID3, AMER1, DDX5, KDR, SOX2, SMO, NBEA, MGA, ZNF384, ARID2, HOXA1, SYK, EML4, IST1, SMARCD1, HOXC13, ERCC2, CHD7, PTPRC, TFG, LARP4B, PARG, CDK1, SMAD2, RB1, ABL2, SEPTIN6, NF1, XPC, AKT1, PAX3, PAX7, FAS, ECT2L, ERBB4, NCOR2, CTNND1, PPP2R1A, SRGAP3, FLI1, AR, SLC45A3, NFE2L2, NFATC2, KIT, TPR, BCL2L1, SRC, H3-3B, RPN1, EPHA3, TRIP11, POU2AF1, LEF1, ARNT, SMC1A, CCR4, CYP2C8, FOXO1, ATRX, LPP, TP53, CXCR4, IL2, BTK, HMGA1, MLLT6, HOXA11, PER1, FANCD2, ZFHX3, GNAQ, BCLAF1, KDM5C, TFRC, ABI1, PDCD1LG2, CACNA1D, PDGFRB, RNF213, MYCN, PDGFB, OXR1, MLLT10, SF1, DCD, SFRP4, TAT, SS18L1, MLH1, EWSR1, CHCHD7, TBXT, BCR, RCC2, POU5F1, FGFR1, ETV6, TSC1, KAT6B, FAM131B, TENT5C, PMS2, ARID1A, TRIM27, CD28, CAMTA1, APOBEC3B, HERPUD1, CHST11, MYD88, RMI2, DROSHA, TAL1, KDM5A, ACVR2A, DNMT3A, CTCF, MYH9, HIP1, COL1A1, WWP2, ABL1, HIC2, SPEN, DCC, CTNNB1, NUP214, HNRNPA2B1, RET, LIFR, PHF6, PTK6, UBP1, BCORL1, CDC6, EIF4A2, SUFU, FAH, HOXC11, BCL11B, TSC2, BCL11A, ARID1B, LIF, PSD, MAP2, MAP2K1, PIM1, AXIN2, PTPRK, ATP2B3, PRDM16, HEY1, WWTR1, TEC, KLF6, PLAG1, KDM6A, DRG1, PTCH1, CDH1, TK1, HLA-A, CCNB1IP1, CBFA2T3, LRP1, SMAD3, ITGAV, IKZF1, BUB1, SBDS, RABEP1, MNX1, MAP2K4, TNF, DCAF12, C7, GC, BUB1B, STIL, BCL2L12, CCNC, STAG1, FANCF, HIF1A, APC, TBL1XR1, THRAP3, MB21D2, FUS, RBM15, FAT1, GNA11, ARHGAP26, KAT7, KIAA1549, HOXD1, PML, SH3GL1, PRDM1, PTPRT, ERCC4, JAK1, RECQL4, NPM1, C3, TRIM24, BRCA2, LSM14A, CDKN1A, NF2, MECOM, RSPO3, TNFRSF17, ARHGEF12, PTPRB, TAL2, DDB2, NTRK3, SRSF2, PDGFRA, PPP6C, ACSL3, SMARCE1, CP, USP6, CCND1, SMARCA4, NCKIPSD, PDE4DIP, DDX10, CBFB, TOP1, MED12, FOXA1, CHIC2, ZNF479, DDX3X, PRDM2, HOXA9, FANCA, SI, MLLT1, CD79B, QKI, FCGR2B, CTNNA2, SDHA, COA1, VTI1A, CDK6, CCNE1, NAB2, DGCR8, MSH6, CCDC6, TPM4, SH2B3, WT1, MDM2, MAP3K13, EIF3E, PIK3CA, FBLN2, MYC, RAC1, CSF3R, JUN, F5, MLLT11, RIN2, KMT2D, UBR5, SSX1, ATF1, TCF7L2, NFIB, MAF, AK2, FKBP9, ZCCHC8, HOXD11, ALK, SKI, AKAP9, MT2A, SALL4, CEBPA, CR1, TF, CCND2, STAT5B, BAP1, PWWP2A, FANCG, CTNND2, STRN, NFKBIE, CALR, C2, P2RY8, TH, PBX1, BTG1, ID1, DICER1, BRCA1, MED1, FNBP1, PDCD1, FUBP1, RUNX1
Column: 41525_2021_229_MOESM2_ESM.xlsx-Supplementary_Data_1d-Unnamed_12
Caption: Table **1**  Supplementary Data 1

Genes (478): IL21, SEPTIN6, DCTN1, MAFB, PDE4D, PDGFRA, TCEA1, TNFRSF17, TAF15, CDH17, EGFR, DNM2, EXT1, APC, TCF7, CHIC2, FAT4, FANCE, FBLN2, KCNJ5, FOXR1, HOXD11, BCR, KMT2C, RAP1GDS1, ALK, HOXC11, DDX10, CP, DDX1, PPARG, FBL, EPAS1, CHEK2, CLIP1, ZBTB1, CCNB1, HSP90AA1, TP63, AK2, LCK, HOXA13, HLA-A, ELL, ABL1, PAX7, KTN1, EXT2, ROBO2, LPP, TFE3, FGFR3, BARD1, PRRX1, PDCD1LG2, TCL1A, BLM, CD28, CDH1, DAXX, FUS, ELF3, ID3, TFRC, CCDC6, TNN, TFEB, HOXA9, AFDN, RLF, MN1, ATR, MUC4, SFRP4, RUNX1, ERG, F5, GRIN2A, MDM2, SLC45A3, XPA, PTPRK, DCAF12L2, NSD3, GAS7, FOXO4, CHST11, LARP4, PRPF40B, IKBKB, AXIN1, S100A7, TERT, GATA2, EIF3E, LMNA, CDC73, TBXT, MAX, DCC, WRN, ACSL3, PPFIBP1, THRA, NF2, CIITA, ZBTB16, EED, ALB, MED12, ERCC4, CR1, MUC16, ZNRF3, FH, WWTR1, ERBB4, PTPRB, RD3, NAB2, CNTNAP2, RDM1, ACSL6, PRDM2, ARNT, SMAD3, FGFR2, STAT3, CYLD, BCOR, CCND3, RSPO2, VTI1A, LSM14A, HSP90AB1, TCP1, BUB1, ETV5, BCL9, CLP1, RGPD3, STIL, KIF5B, CDH10, ACVR1, SGK1, FANCD2, JUN, CDK1, CHST1, SEPTIN5, IL7R, HERPUD1, DCD, PABPC1, CCR7, CSF3, AK1, ATP2B3, CRTC3, BCL3, CDKN2A, FOXO1, MYOD1, TPM4, NTRK1, H3-3B, ZNF331, IKZF1, MUTYH, NCOA1, DCAF12, REL, TH, PAX8, SND1, PSD, HIC2, CA4, SP1, C2, KAT7, PPP2R1A, CEBPA, LIFR, ROS1, KL, TAL1, NUP98, ISX, RIN2, WT1, IL6, RAD21, RP1, CUL3, CYSLTR2, ERCC3, ANK1, CAMTA1, ERC1, FCGR2B, PCM1, HMGA2, STRN, MYH11, DDR2, RSPO3, PICALM, BCL2, WWP2, ZNF479, CTNNA2, MLLT1, SF1, RHOH, FLT4, FHIT, TBL1XR1, DDX5, MYCL, GATA3, BRD3, RBM10, LMO1, ZMYM3, COA1, RCC2, ATP1A1, TET2, RPL10, TNFRSF14, HRAS, TENT5C, RNF213, MB21D2, NFE2L2, CUX1, PIK3CB, SOCS1, ZNF429, PLCG1, PTPRC, MAP2K4, RAD51B, GNAS, MYC, NUP214, ECT2, BUB1B, BCL7A, FST, MED1, ELN, C3, CD74, POLQ, BCL2L1, CA1, LRP1, PMS2, CSMD3, MGA, A1CF, EIF1, VAV1, HOXD13, CEP89, ZCCHC8, NFATC2, SYK, SPECC1, RECQL4, LASP1, SIRPA, OXR1, SMAD4, MLF1, ID1, COL2A1, MECOM, TNC, H3-3A, CNOT3, AMER1, EN1, ATF1, RPN1, MUC1, PRF1, SUFU, TNF, FCRL4, NUTM2B, ELK4, LMO2, C7, CBLB, FAM131B, BCL11A, ZNF19, AFF3, KIAA1549, P2RY8, GNA11, PREX2, CYP2C8, KDM5A, BIRC3, PPP6C, LRP1B, HR, MNX1, POU5F1, TAF1, MYH1, MAF, GC, NOTCH1, ABL2, NFIB, KIT, CARD11, CNTRL, SDHC, RGS7, TLX1, PTK6, NBN, TF, APOB, SP8, CA2, MAP2, CTNND2, PRCC, WAS, CD209, COL1A1, PDGFB, TG, PER1, NF1, GRM3, PRPF4, KLF6, MAML2, MLLT10, DUX4, CDC7, EBF1, PBRM1, CNBD1, CSF3R, COL3A1, TPM3, CASP8, NCOR1, FAH, MAP2K1, FLCN, LCP1, PDC, MAP3K1, NUTM2A, BRCA1, KLK2, CSF1, ZNF3, LARP4B, PAFAH1B2, TRRAP, KDM6A, ATIC, CIC, NCKIPSD, MYCN, HIP1, HOXA11, NBEA, NKX2-1, MTCP1, FOXO3, CRTC1, HOXC13, NDRG1, NPM1, WNK2, MITF, PMS1, CDK6, MSI2, AK3, ARC, H3C2, ARID2, PTPN6, USP6, MT3, TAL2, CCND1, NACA, SRC, LZTR1, KRAS, FLI1, ETNK1, F7, CDH11, ETV1, SS18L1, KMT2A, WIF1, AKT3, LEF1, IL2, MT2A, GATA1, FAM47C, SMARCA4, YWHAE, DDX6, MPL, NCOR2, CBFA2T3, CACNA1D, MALT1, FAM135B, APOBEC3B, CARS1, RALGDS, TPR, SLC34A2, CDK12, POT1, RAN, SMAD2, FUBP1, ZNF384, PRKAR1A, SI, RMI2, ERCC5, CDKN1A, SSX1, SP6, TRIM2, USP8, YOD1, ARHGEF1, CD79B, NTRK3, STAG2, SPOP, NR4A3, ABI1, PCBP1, CEP43, MB, NOTCH2, FAT3, FKBP9, PAX5, ESR1, STK11, BCL6, RHOA, PRDM16, SUZ12, PBX1, IDH1, CER1, PHOX2B, NIN, DROSHA, ZNF521, MYB, NRG1
Column: 41525_2021_229_MOESM2_ESM.xlsx-Supplementary_Data_1d-Unnamed_15
Caption: Table **1**  Supplementary Data 1

Paper: PMC8361094 (part 4 of 21)
